Gene lists read by software from the paper's tables and supplementary files (Rummagene). Names were converted to human gene symbols, whatever the organism studied; row order is not kept.

Genes (6): GABPA ATF3 CTCF GATA1 NFE2 TF
Column: 41586_2020_2528_MOESM5_ESM.xlsx-Supplementary_Table_3-Unnamed_1
Caption: of cell and tissue types that match those represented in the consensus footprint index (**Supplementary Table 3**)  | ChIP-seq data used for TF occupancy classification Description and overview of ENCODE ChIP-seq and DNase I data used for classification of TF occupancy

Paper: PMC7410829
